Gene lists read by software from the paper's tables and supplementary files (Rummagene). Names were converted to human gene symbols, whatever the organism studied; row order is not kept.

Genes (11): TLE3 PTEN ERCC1 CD274 AR TUBB3 PGP RRM1 MGMT EGFR TOP2A
Column: IJC-143-3019-s001.docx-0-Protein
Caption: Supplementary Table 1. Thresholds for categorization of IHC expression levels. Supplementary Table 2. Immunohistochemistry primary antibody clones Supplementary Table 3: Amino acids covered on the Next‐generation sequencing TruSeq hotspot panel. Supplementary Table 4. Summary of systemic metastases Supplementary Table 5. Protein expression frequency in brain metastases, systemic metastases, and primary specimens Supplementary Table 6. List of the 47 genes included for NGS (mutational hits and associated exons included) Supplementary Table 7. Mutation Frequencies in primary lesions, brain and systemic metastases of non‐small cell lung cancer, breast cancer, and melanoma  Click here for additional data file

Genes (10): AR PGP RRM1 ERCC1 SPARC MGMT EGFR TUBB3 CD274 PTEN
Column: IJC-143-3019-s001.docx-1-Protein

Genes (45): CSF1R RB1 MET GNA11 FLT3 STK11 AKT1 APC KIT CTNNB1 JAK2 ERBB4 PTPN11 MPL ATM PDGFRA EGFR SMARCB1 HNF1A SMO JAK3 FBXW7 GNAQ IDH1 ERBB2 NPM1 NRAS BRCA2 BRAF FGFR1 TP53 GNAS SMAD4 RET MLH1 PTEN VHL KRAS PIK3CA CDH1 ABL1 FGFR2 ALK BRCA1 HRAS
Column: IJC-143-3019-s001.docx-2-Gene

Genes (44): MPL GNAQ CDH1 ERBB4 ALK ERBB2 AKT1 GNA11 EGFR BRAF JAK3 MLH1 NRAS STK11 PIK3CA FLT3 SMAD4 PTPN11 FGFR1 KRAS FGFR2 PTEN PDGFRA TP53 BRCA1 KDR HNF1A IDH1 RB1 BRCA2 SMARCB1 APC SMO ATM RET NOTCH1 VHL FBXW7 ABL1 CTNNB1 JAK2 CSF1R HRAS GNAS
Column: IJC-143-3019-s001.docx-5-Gene

Genes (45): CSF1R FBXW7 AKT1 RET BRCA1 ATM FGFR1 TP53 PTPN11 MPL ERBB4 CTNNB1 GNA11 NPM1 CDH1 ABL1 EGFR ALK BRAF IDH1 VHL APC GNAS HRAS JAK2 ERBB2 FGFR2 STK11 PTEN PIK3CA FLT3 JAK3 RB1 GNAQ SMARCB1 SMO PDGFRA SMAD4 BRCA2 HNF1A KRAS NOTCH1 KDR NRAS MLH1
Column: IJC-143-3019-s001.docx-6-Gene

Paper: PMC6235694
